Paper: PMC7349022
Gene lists read by software from the paper's tables and supplementary files (Rummagene). Names were converted to human gene symbols, whatever the organism studied; row order is not kept.

Column: genes-11-00668.nxml--Unnamed_0
Caption: genes predicted by the model trained on the manually curated list are shown in **Table 2**  Genes predicted to be linked to ALS by the model trained on the manually curated list. For each gene, we reported the Ensembl gene name, coordinates (hg19) of the longest transcript, strand, and whether the gene was present in the other lists of genes or among their model predictions. Please note that if a gene were present in one list, it could not be predicted by its corresponding modelENSG00000003393ENSG00000171552ENSG00000172270ENSG00000137752ENSG00000083937ENSG00000120885ENSG00000242689ENSG00000005339ENSG00000101439ENSG00000117984ENSG00000130226ENSG00000178568ENSG00000170345ENSG00000203879ENSG00000131095ENSG00000119392ENSG00000104687ENSG00000084207ENSG00000180613ENSG00000185122ENSG00000148798ENSG00000105639ENSG00000130522ENSG00000084731ENSG00000213658ENSG00000130164ENSG00000116288ENSG00000116711ENSG00000109819ENSG00000135406ENSG00000186350ENSG00000110876ENSG00000160691ENSG00000110436ENSG00000124216ENSG00000112096ENSG00000156299ENSG00000140332ENSG00000205542ENSG00000232810ENSG00000141510ENSG00000092439ENSG00000026025ENSG00000154764ENSG00000101966
Genes (45): ALS2, BCL2L1, BSG, CASP1, CHMP2B, CLU, CNTF, CREBBP, CST3, CTSD, DPP6, ERBB4, FOS, GDI1, GFAP, GLE1, GSR, GSTP1, GSX2, HSF1, INA, JAK3, JUND, KIF3C, LAT, LDLR, PARK7, PLA2G4A, PPARGC1A, PRPH, RXRA, SELPLG, SHC1, SLC1A2, SNAI1, SOD2, TIAM1, TLE3, TMSB4X, TNF, TP53, TRPM7, VIM, WNT7A, XIAP

Column: genes-11-00668.nxml--Ensembl_Gene_Name
Genes (44): ALS2, BCL2L1, BSG, CASP1, CHMP2B, CLU, CNTF, CREBBP, CST3, CTSD, DPP6, ERBB4, FOS, GDI1, GFAP, GLE1, GSR, GSTP1, GSX2, HSF1, INA, JAK3, JUND, KIF3C, LAT, LDLR, PARK7, PLA2G4A, PPARGC1A, PRPH, RXRA, SELPLG, SHC1, SLC1A2, SNAI1, TIAM1, TLE3, TMSB4X, TNF, TP53, TRPM7, VIM, WNT7A, XIAP
